Paper: PMC7957571
Gene lists read by software from the paper's tables and supplementary files (Rummagene). Names were converted to human gene symbols, whatever the organism studied; row order is not kept.

Column: polymers-13-00763.nxml--Carbon
Caption: spectrum of PPO-b-PEPK copolymer sample 2 (Solvent: CDCl3 (*), TMS. scale, 25 °C). In **Table 2**  Chem. shift assignments of the carbon atoms in PPO-b-PEPK 13C NMR spectrumC1C2C3C4C5C6C7C8C9C10C11C12
Genes (8): C7, C2, C9, C3, C6, C12orf57, C4A, C5
